Paper: PMC11571994
Gene lists read by software from the paper's tables and supplementary files (Rummagene). Names were converted to human gene symbols, whatever the organism studied; row order is not kept.

Column: 10194_2024_Article_1908.nxml-Table_4-miRNA
Genes (6): MMP16, NFIB, PLCE1, SCN9A, TJP2, ZEB2

Column: 10194_2024_Article_1908.nxml-Table_5-miRNA
Genes (8): CAMTA1, ESR1, MACF1, NRP1, PTGS2, RBM20, TBC1D16, ZBTB4

Column: 10194_2024_Article_1908.nxml-Table_5-Target
Genes (5): ABHD17C, MTDH, NFIB, SNX24, TGFBR2
